Paper: PMC12239957
Gene lists read by software from the paper's tables and supplementary files (Rummagene). Names were converted to human gene symbols, whatever the organism studied; row order is not kept.

Column: sciadv.adw0562_sm.pdf-3-Gene_name
Genes (33): SGCB, EVI5, GREB1L, MARCHF6, COG5, MYPN, TRPM3, ANKFN1, ESCO1, GRIN2A, PDE3B, ABCC4, USP18, GRB14, ACACB, WDR7, MALRD1, FOXN4, POPDC3, PREP, CLDN10, PERM1, USP8, XKR4, ADAMTS6, TUSC3, AGPAT3, NRXN1, ELOVL6, SULT1B1, AQP9, KIF9, DLG2

Column: sciadv.adw0562_sm.pdf-4-AVL9
Genes (34): PKD1L2, PARD3, NUMA1, PRDM5, NBEA, NAV3, OPCML, GALNT14, PPP6R2, GALNT13, SNX29, LINGO2, SEL1L2, HECTD4, MOB2, PTPRO, RNF169, GLT1D1, CCDC141, MAST1, PLXDC2, ROPN1L, RBFOX1, RGS7BP, RAP1B, UBE4B, CDH4, NCKAP5, NAA25, MACROD2, ESF1, PTPRD, ETNK1, SREBF2
